Source: Rummagene, which extracts columns of genes from supplementary tables. Genes are given as human symbols even where the study used another organism, and not in the table's order.

Genes (37): ADCY2, AHCYL1, ANP32E, ARHGEF7, ATP2B2, BAALC, BRD8, CALB1, CAMK2G, DAPK1, DIP2C, DTNA, EFNB3, FGF2, GNG12, HAUS5, HPCA, KCNF1, KDM5C, KDM6A, MAPKAPK2, NCOA3, OLFM1, PNPLA4, PPP3CB, PUDP, PUM2, RBBP6, RBM5, RGS4, S100A13, SORL1, STS, SVOP, TJP1, USP9X, ZFX
Column: v1.xml-Table_7-Age_Down-regulated

Genes (37): ADH1B, AHCYL1, ARHGAP35, BCL2, CYB5B, DDX3Y, DLG3, EIF1AY, ELP5, EXT1, GABRA5, GFAP, GMPR, GOSR2, KCNAB1, KDM5D, LARGE1, MAX, MED12, MGMT, NEBL, PLEC, PPIP5K1, PRKCD, PTGER3, RIT2, RPS4Y1, SLC1A1, SLC8A1, SMIM29, SNF8, ST3GAL2, TMSB4Y, USP9Y, UTY, VCAN, WWOX
Column: v1.xml-Table_7-Unnamed_2

Paper: PMC2849877
